Source: Rummagene, which extracts columns of genes from supplementary tables. Genes are given as human symbols even where the study used another organism, and not in the table's order.

Genes (49): KIF11, AGFG1, H2AZ2, KLHL20, TRIM36, FBXL5, PRKACB, PRDM10, SMURF1, PRKN, CDH1, ESR1, CDKN1A, PIK3R3, NEDD4, MKRN1, UBE4A, KLHL5, RHOT1, GSK3B, MAPK8, SMURF2, SPSB4, PTK2, PCYT1B, KBTBD8, LDLR, CCNF, FLT1, APP, RAP1B, WNT5A, KIF23, RLIM, RAP1A, GNG4, FASLG, PIK3CG, ASB13, RNF213, VEGFA, EHHADH, PACSIN1, PGR, KIAA0319, ITGB1, LRP2, RAD51, BUB1
Column: 41420_2018_Article_96.nxml--Gene
Caption: These selected genes that appeared at least twice are conserved as hub genes (Table **4**)  Hub genes identified from top 20 of 12 topological algorithmsAPPMAPK8PIK3CGPIK3R3VEGFAITGB1PRKACBPTK2GNG4GSK3BPRDM10WNT5ACDKN1ARAD51SMURF1SMURF2CCNFCDH1ESR1H2AFVNEDD4TRIM36BUB1EHHADHFBXL5RAP1ARAP1BRHOT1AGFG1ASB13FASLGFLT1KBTBD8KIAA0319KIF11KIF23KLHL20KLHL5LDLRLRP2MKRN1PACSIN1PARK2PCYT1BPGRRLIMRNF213SPSB4UBE4A

Paper: PMC6148547
